Paper: PMC11223394
Gene lists read by software from the paper's tables and supplementary files (Rummagene). Names were converted to human gene symbols, whatever the organism studied; row order is not kept.

Column: 12967_2024_5416_MOESM1_ESM.xlsx-Sheet1-symbol
Genes (1251): ADCY7, FOXD4L3, HNRNPF, SLX1A, ADGRB3, MACROH2A1, TIAM1, GATA4, RASSF1, PRR36, ENGASE, NUDC, HMX1, LRRC14, SCFD1, BMP6, VSTM4, TLX1, ZFHX4, UNC5C, LBHD1, CRMP1, JAM3, CNTNAP1, GRM3, DHRS4, ACTL10, SAFB2, ELL3, DENND1C, PITPNM1, HPSE2, RPUSD4, NECAB3, JPH4, PRDM11, KCNK17, GALP, SERPINF2, EHD2, TSC22D4, TRPM2, ARHGEF4, EML1, SLC9A3, ADCYAP1R1, VAMP5, CYP19A1, HDGFL3, DPP4, NUP188, MMP15, WDR27, KCNQ3, JPH3, PCDHA12, SARM1, SIPA1L3, ANKMY1, H2BC7, POTEH, PTPRN2, ZNF408, PCSK2, DLX4, ODC1, ADARB2, FBP1, AZU1, GUCY1A1, JAKMIP1, TTF1, PER1, SLC47A1, PDGFRL, PLXND1, SLC12A7, RNF123, SYNE3, XXYLT1, RGS9BP, TTI1, GDF1, CACNA1D, NOSIP, GRK1, PBK, GRHL2, PTPN20, RUNX1, SCX, NCAM1, EPS8L1, EGFR, PHLDB1, CHRNB1, SLC16A6, DNAJB12, CD34, ANKRD11, ANKRD13B, SYN3, MVB12B, CFAP69, PLEC, TPD52, CDKL1, STOX2, SPPL2B, KCNN3, CA9, ASGR1, TIMM22, PRAP1, MCF2L, CGAS, PCDHAC2, RHBDD2, SFMBT2, PPP1R13L, RELN, COL23A1, FOXD4L5, OXT, EPS15L1, GABRB3, BMP2, ELMO1, HYKK, HYLS1, CCL3L3, PHACTR1, RETREG1, EDNRB, SHC3, COMMD5, POLA2, CLIP4, SMAD4, TSPOAP1, RASSF10, PCBP3, ATP2B2, SNTG2, B3GLCT, CFAP299, GPC5, NEURL4, N4BP3, ACSS3, TCF25, MSRB1, FXYD6-FXYD2, DLGAP4, GRK5, SIM2, FRMPD1, AQP12A, CELF2, CLDN5, MARK4, PRKAG2, PUS3, CUEDC1, TRPC3, IFFO1, SEPTIN8, MIPOL1, CHST8, A1BG, RPS29, APBA2, FGF20, TPPP, RAB11FIP5, NIM1K, FARSB, HRH1, DGKE, BCL11A, ZNF569, NDNF, CRIP2, RIMS2, CALY, UCP2, HSPA12B, SNAP25, ELF5, SRD5A2, LRRC8A, UNC5B, YBEY, ARFGEF1, MET, PTPN6, NBPF20, PXDN, NETO2, HES3, OPLAH, ZNF470, SOCS3, NME1, CHMP1A, MCC, LYL1, FGF3, GLI3, HLX, IRX4, GFI1B, AFF3, VWF, ADAMTS5, IFT140, GLDC, LONRF2, ALOX15B, PRSS22, RYR3, PCDHA4, PRR12, TSPEAR, METRNL, ALKAL1, CCNJL, MACROD1, ZSWIM4, FLT4, ZDHHC20, STAP2, PPP1R16A, SUSD5, PPP1R16B, SLC39A13, PCDHA8, NEDD9, SLC35E2B, RCN3, HOXC5, TRIM61, SRGN, SYNDIG1, GALM, HOXA13, SYT9, TFR2, PDXK, RCBTB2, ALOX5, SUN2, MAML2, SEC61A1, EOGT, LEPR, COLGALT2, ASTN2, CD6, MARCHF10, PRTN3, ADORA2A, NRXN3, ITPKB, FXYD6, PDLIM4, SBNO2, CKS2, GAS2, LIPH, GPR27, CXCL16, RGS7BP, SORCS2, CAMKK1, RORA, RAI1, SETD9, FGF8, MECOM, RPN1, FSCN2, AGRN, AK8, MAP3K14, NFATC1, CYP2A6, HOXB7, BAALC, PLEKHA3, ACAP3, MAST4, SSTR1, SYNE1, CCDC181, PLAT, ATP2A3, GLB1, TMC2, NEUROG3, NT5DC3, DUSP1, CNRIP1, SH2D4B, H3C12, ANKFY1, FBLN5, ONECUT1, SHF, TGFB2, LRRC9, CD72, APC2, LHFPL3, RECK, CRHBP, SLITRK5, CCT4, ZNF790, CCL4L1, TBCC, TPGS1, CYP20A1, TAB1, SALL1, FKBP6, KCNQ5, PLD5, TRHDE, PAX6, TRIM73, FOXL1, TRAF5, SLC35A5, MCM10, RNF149, TAL1, FBN1, HES2, TNFSF13, PAPOLG, KLF16, WSCD2, PLCB1, ARHGAP45, ACTG1, GRIN3A, TM6SF2, DNM2, NRP2, TXNDC9, FOXK1, PREX1, LIMK1, SPSB4, CPLX2, LARGE2, ANPEP, CATSPERE, H3C8, SLC1A6, AMN, NEU4, NRG1, ARFRP1, SYT5, TTBK1, PCDHA7, POTEM, ZNF568, ITPRIP, NTN1, DNAAF5, DUOX1, CYBA, TMPRSS6, SLC6A18, COL12A1, PPP1R13B, LHX9, ZNF664-RFLNA, PDPN, SLC2A9, TP53TG3D, ZNF382, WT1, KCNC3, NCBP2AS2, GPC6, RPS2, SPHK2, GBP4, EIF4E3, NEMF, HDAC4, ADM, GCGR, MUC5B, ZNF365, PER2, SH3GL3, FBXO25, ERBB4, MAP1LC3B2, ANK1, TBC1D10C, KCNJ3, JPT1, ZBTB35, IL12RB1, H4C6, ZFYVE28, ZBED4, TENM2, TNS3, GGTLC2, KIF25, PCDHA10, UCHL1, IGSF9B, SOBP, PLD3, SCN8A, LIMD2, TUB, FLT3, PPP2R5C, DNM3, ACTB, GNA11, ARSG, CACNA1C, TMEM74, GFRA1, FGF5, SUPT20H, GRK2, NKD1, MFHAS1, GATD1, CACNA2D2, JMJD8, DUOX2, TET1, EVI5L, VEGFC, NKX2-1, RTRAF, TNFSF12-TNFSF13, UPF1, USP44, RUVBL1, RBFOX3, CACNB2, IMP4, WNK2, DSC2, C9orf50, CCNB2, LMX1A, RASSF2, PCDHA3, FAM20A, PLXNA4, DNAAF9, CSNK1E, ADHFE1, PTPRE, CAMK2D, ZFP2, FEM1A, ANKRD33B, SNIP1, POU3F1, CNOT6L, MAN1C1, BCL11B, FGF18, LMX1B, TPM2, BMP8B, RAB3GAP1, DMRT3, SPART, COL24A1, TBX2, FGF2, CNN3, WSCD1, SKI, EPOR, COL20A1, LRRC4B, MYO5A, LRRC10B, LRRC3B, ZFP30, DPF3, TMTC1, CUX2, TLL1, KIF1A, TTLL13, PAQR5, WSB1, PTPRM, CLP1, CLDN9, SLC16A8, RRS1, NALF1, RFX2, LYN, SPAG4, GFPT2, RPL17-C18orf32, CARNMT1, USF2, UNC5CL, DNAJA2, HOXB6, TMC1, DOK6, PRDM6, NGEF, HS6ST3, SPIRE2, NUP42, CASZ1, PCDHA1, C8orf82, SMAP2, ACBD4, KRTAP10-4, MAP3K13, CCL3L1, FARS2, B4GALNT4, ERI3, LPL, NHLRC2, CUL1, DEDD2, GIPC2, BOLA2, PNKD, GABBR2, FGR, SCARF2, SH3PXD2A, TRABD2A, ACSL1, ATP2C2, HOXA10, NKX6-3, AFMID, TIMELESS, C19orf25, LIPE, WNT5A, CELSR3, NOVA2, ADCYAP1, AZIN2, SLFN12L, ADK, MAPK8IP1, NFIC, LMNTD2, EPS8L2, RTEL1, LRRC24, SEZ6L, ZNF85, RNF144A, ISL1, RPL24, ZNF600, HOXC11, MATCAP1, RSPH10B2, GRIK3, NUDT21, OSTM1, EFHB, DLGAP2, ZEB1, C1orf159, PALM, TMEM176B, MAP9, PIK3R5, GRM8, CCNE1, AIFM2, MCAM, GREM1, FGF12, SHD, COTL1, ZNF512B, ZFP36, ZFR2, EPHA6, PAX9, ZBTB45, ICAM3, CEACAM4, UNCX, KCNQ4, PIGQ, NOL4L, PCED1A, SV2A, DTX1, PTGER4, TTC9C, CYP7B1, NEUROG2, ST3GAL4, FOXF2, MRFAP1L1, MGAT5B, TMPRSS9, CACNG4, CRACDL, RAB34, WDR47, ITGA9, CDH2, SCAF11, COL6A2, GREB1L, RPGRIP1, FOSL2, PPP2R2A, TSPAN33, PDE4A, RNF212, FCGR2B, MTCL3, GLT1D1, LIN28A, SPECC1L, MGAT3, INPP5A, DLGAP1, HOOK2, KDM2B, HOXA4, LHX2, PRB3, CHST15, DCAKD, PTPRCAP, APBB1IP, SIX5, NFIL3, DPYSL4, PDRG1, CYP11A1, TIPE3, PARD3B, CITED4, EHD4, PTPN5, PTPRA, ZBTB7A, XRCC2, DPM2, PLEKHG2, SLC7A5, SMAD3, LMF2, OSMR, SPDYA, TNR, ADCY4, HOXB5, LSR, PC, TP73, SIRT1, RGPD8, SLC16A3, KRABD3, STARD13, IRX3, HOXC6, CHRNA3, KIRREL3, INPP5D, UFSP1, MOB2, LRRC38, ESRRG, MTMR12, SYVN1, CSMD1, C2orf81, THSD7A, LUC7L2, SYT8, PPFIA3, SEMA6D, ANO5, SLC6A1, BRSK2, OR8U8, ZSCAN5A, GPC1, ADGRA1, FMNL1, HGFAC, DPP6, ACAN, SHANK1, PRDM5, CHST1, JUP, PLPPR3, CYP2A7, ZZEF1, HAPLN4, DNM1, GDNF, PDLIM2, PDX1, STX2, UHRF2, LRRK1, SPNS3, MEIS1, TBC1D1, LIAT1, NDRG4, SPATA33, TBX4, KCNMA1, ABLIM2, C8orf34, MGAT1, FOXC1, NDRG2, MYH14, CDH8, PTPRS, GPRC5A, SAG, ISG15, RUSC1, CFAP251, DLC1, TMBIM1, TGFA, IQSEC3, RASA4B, CECR2, TMEM82, WNT7B, LRRC8C, FLI1, LTBP4, NR2F6, IL4I1, RGS17, RIMBP3, EDNRA, PPP2R2B, SSBP3, CCND3, BDNF, ALOX12B, TFAP2C, SHROOM3, LINGO1, HSPBP1, H3C7, GSX2, PRKCZ, PHF21B, RMND5A, RRBP1, AK5, CACNB4, CYTH1, ARHGEF39, ZNF829, TMEM181, GATM, ANK3, ZNF573, IRF4, POLR2I, TUSC3, PDZD2, BIK, PAK1, SLC7A6OS, H2BC9, NELL2, MEGF11, FABP3, PLCL2, BAHCC1, CHL1, LOC728743, STMN3, TRMU, BTN1A1, PARM1, COL21A1, SP3, ZNF570, HCK, DPP10, SH3PXD2B, RASL10A, ETAA1, FRMD4A, ZNF606, UBE2QL1, ZNF695, NBPF10, PIK3R2, MTO1, USP17L24, CD81, SLC6A6, NTF4, ESPN, HOMER2, GPR149, BHLHE40, ADGRB1, LZTS3, PIK3AP1, DNMT3A, PLXNA2, HOXB4, SFRP4, WNK4, ZDHHC19, LRRFIP1, ANKRD53, AARD, MPDZ, GPS2, MYO15B, MYEF2, PCDHAC1, TAF1D, C1orf116, CLEC4G, GRIK4, BARD1, LAMB1, UCKL1, BMPR2, VWA3B, FAM110B, DBNDD1, TERT, ZNF575, KLHL21, GRIN2D, RASAL1, XRCC5, BAIAP2, MTUS2, LIPC, PPP1CA, IRX2, MTERF4, RSPO2, TMPPE, VPS26C, LHPP, NSG1, HPCA, B3GAT1, GFRA3, KCNN2, PROC, NINL, PDGFRA, CRISPLD1, GATA5, ZNF529, DNAH1, IGSF21, ZNF250, AGPAT3, HOXD9, BTBD19, ARHGAP39, PTPRU, PCDHA9, SOD3, MCMBP, TTC39A, CDO1, DERL3, NGRN, PYROXD1, ADAMTS1, CLYBL, MEIOC, CLDN1, MRPS25, PSD, RRM2, ADAMTS2, CNTN1, PRPF8, HOXC4, SYTL3, ZNF276, HS3ST3A1, KCNK12, SMOC1, SECISBP2, KCNJ9, WNT5B, ZNF703, L3MBTL2, NR1I2, SHISA9, NRTN, EHD3, SMIM43, PARP10, CAMK2B, UHRF1, IFI30, FBLN7, SBF1, SEPTIN9, MBP, CBLN4, HECW1, DYNC2H1, PYGO1, PRSS56, MAPKBP1, CFAP20DC, FBXO31, ST8SIA6, SLC22A16, FMN1, SPRN, CTNNA2, CA8, TRMT10A, COBLL1, UBLCP1, KRT7, MYEOV, DHRS4L2, MGAT4B, PCDHA11, CD37, CNTFR, ABHD8, DPYS, KCNK2, GRM7, TNFRSF10C, NFATC4, GTF2IRD2, MEF2C, MNT, XRCC1, BST1, LDLRAP1, INTS1, MYH9, ZNF273, SLC25A18, NID1, TDRP, GDF10, TMEM236, NPTX2, WTIP, DNAJB13, ZNF263, RILP, PPP2R2C, PARP14, LINGO2, PAX7, PCDHA2, PLD4, HPCAL1, FAM174C, SH2D3A, PRB4, NALCN, MYO1D, NCKAP5, PSD4, CACNA1H, SERPINB1, KCNK5, GSTP1, HPDL, GPM6A, CCN2, TMC8, IRS1, CPVL, WASF3, MAPK1, DLX5, TRAPPC9, ZIC2, TXNRD2, GDF15, TPST1, RIPK3, ZNF329, NTHL1, ECE2, VAV3, MGST2, PCDHA5, SHH, ST8SIA2, ATP2B4, ITPKA, CNPY1, GABRR2, TRERF1, PTPRT, TBC1D16, HGSNAT, RASIP1, MSH2, KCNAB2, SECTM1, ACAP1, CXCL12, TRIM9, SLC8A3, ETV6, DDIT4L, UQCC3, SLC43A1, WDR17, CNOT12, NME1-NME2, LPO, DMPK, SEMA4A, SCARA5, FBXO30, MRPS28, GAS2L1, ZNF574, APOBEC3G, PRKG1, EN1, PARP4, PIEZO2, LRP5, TRIM2, NTM, KLF2, URGCP, ANAPC16, MAGI1, TUBB2B, CADM2, DCLK1, STXBP6, SPI1, ZNF43, MARK2, FNBP4, GRM4, ABR, HOMER3, HELT, ZFPM1, WNT11, GAD2, CFLAR, TAFA5, EVC2, SHANK2, CEP15, SNX17, RASGEF1A, WDR18, ZNF207, POTEB, CIROZ, NRXN1, CDHR2, RAP1GAP2, MAML3, NKAIN4, ESR1, MYO7A, WNT3A, BICDL2, PCDHA13, SYNPO, LTBP3, NCOA7, ARRB2, ACRBP, PDCD6, NRXN2, ZNF768, FAM120B, ARHGAP23, STEAP1B, BRD1, MAST1, RORB, MN1, AFF1, EIF3H, FOXH1, ACAD10, PDZRN4, OGFOD3, MPPED1, ABCB1, TBX1, SLC26A1, CERS1, AGO2, TACC1, SPINT2, EVC, RASA3, LMNA, SULT1A4, ARK2C, ZMIZ1, OXCT2, LRIG1, ZNF707, LMO3, MGA, CDKN1A, ZEB2, TIGD3, KHDC1, URGCP-MRPS24, NKX2-2, RAB37, RNF217, RBM38, BCAR1, DSCAML1, CDKN1C, LMO1, ITGB2, AKAP13, HDAC10, AMIGO3, COL18A1, CAPG, CTSF, ADAP1, DOK2, LLGL2, HGH1, EFR3B, DLGAP3, SLC4A11, PIK3CD, CRYBG3, TPRKB, ZNF787, RIIAD1, SGCE, ITGB4, CELF4, EBF3, MTA2, RPL13, HOXB3, NAV2, ARPP21, IMPG1, SAMD14, RNF207, CAMK2N2, SMTNL2, UBTF, SLC35F3, ZNF280B, EPB41L4A, CAMSAP3, HLF, KLF13, ELAVL1, SLC35F1, IGF2BP1, FOXD4, AHDC1, VAC14, SPOCK3, RBM6, GTF2IRD1, SEC11A, MNX1, PCDHA6, TBCB, CFAP90, ELOVL2, FOXQ1, DOK1, NCOR2, CTBP2, TCAF1, ZNF461, DAB2IP, PAQR9, HAND1, ITPR2, PROKR2, MYH3, NR5A2, SLC30A10, CYS1, SPATA32, AIDA, IMPA1, MDN1, CSRNP1, CCDC85C, EFCAB14, SOX30, DOK7, VAV1, LTK, TIMP3, KATNAL1, SIRT4, ADGRL2, TCP11, RAB11FIP4, NFE2L3, PVR, GNA14
